Source: Rummagene, which extracts columns of genes from supplementary tables. Genes are given as human symbols even where the study used another organism, and not in the table's order.

Genes (226): AARS1, ABCF1, ABLIM1, ADM, AIMP1, AJAP1, ALDH18A1, APOOL, ARID2, ARID4B, ATF3, ATF4, ATP1A1, ATRAID, ATXN7L3B, AXIN2, BANF1, BCAS2, BCLAF1, BNIP3L, BOP1, BTF3L4, CACNA1A, CARS1, CCNJL, CCT8, CDKN1A, CEBPB, CENPB, CHAC1, CHCHD2, CKS2, CLK1, CLNS1A, CNPY1, COL2A1, CPM, CTDSP1, CYB5R1, CYC1, CYP20A1, DDIT3, DDX27, DHX32, DLG1, DMBX1, DNAJC2, DNAJC7, DNAJC8, DNMT3B, DTX4, DUSP19, EEF1D, EEF1E1, EFNA2, EIF4A2, EIF6, EMC7, EN1, EN2, ENPP2, ENTPD6, EPHA8, EPRS1, EXOSC2, FGF18, FOXP4, FRA10AC1, FZD10, FZD3, GALNT11, GALNT7, GEMIN2, GFER, GLIPR2, GOT1, GOT2, GPT2, GSDME, H1-0, H1-10, HAX1, HERPUD1, HIKESHI, HSD17B8, IRF2BPL, IRX1, IVNS1ABP, JPH1, KCNA5, KCTD12, KIT, KLHL14, KMT2E, KRCC1, KRTCAP2, LARS1, LMX1B, LRRC8B, LRRTM3, LSM12, MAB21L2, MACROH2A1, MAP1LC3A, MARCKS, MCRIP2, MED22, MEX3B, MFAP2, MIA2, MKI67, MKRN1, MLF2, MLLT3, MPHOSPH10, MRPS23, MRTO4, MTHFD2, MTUS1, MYDGF, NAA16, NARS1, NIPBL, NMT2, NOP14, NOP56, NPTX2, NRP2, NTF3, NUAK2, NUDC, P4HA1, PALLD, PAX8, PBDC1, PHF10, POP5, POU3F2, PPM1G, PPM1L, PPP1R10, PPP1R11, PPP1R1A, PRKAR2B, PRPS1, PSAT1, PSMA4, PSMB10, PSMC6, PSPH, PTEN, RASGRP2, REXO2, RFX3, RHNO1, RPF1, RRP8, RSL24D1, RUVBL1, RYBP, SAMD5, SDC3, SEMA3C, SESN2, SIPA1L1, SLC20A1, SLC29A1, SLC30A3, SLC39A7, SLC3A2, SLC49A4, SLC7A1, SLC7A3, SLC7A5, SMIM13, SNRPD3, SOD2, SORBS2, SPRY1, SPRY2, SRSF3, TARS1, TASOR, TBC1D10B, TFRC, TIAM1, TIMM13, TIMM17A, TIPARP, TLX2, TMEM147, TMEM64, TMEM97, TMSB10, TOP2B, TRIB3, TRIL, TRIM71, TRPS1, TSPAN33, TSPAN4, UBE2R2, UCHL3, UCK2, UQCRQ, USP15, USP36, UTP14A, VDAC1, VEGFA, WDR12, WDR18, WDR46, WDR77, WNT1, WNT5A, WNT9A, WWC2, YAE1, YARS1, YBX3, YDJC, YLPM1, ZC3H15, ZFHX3, ZIC4
Column: elife-102819-supp11.xlsx-MB-R1-Gene

Genes (303): ACO1, ACTB, ADAM12, ADGRL3, AFF1, AKAP12, ALDH1L2, ANAPC11, ANGPT1, ANKRD11, ANXA2, APLP2, ARL6IP4, ARPC5L, ARRDC4, ATIC, ATP1B1, ATP8A1, BASP1, BAX, BOLA2, BZW1, BZW2, C1QBP, CABP7, CACNA1G, CADM1, CALM1, CAPRIN1, CASZ1, CCDC191, CDH11, CDH2, CELF2, CEP164, CHCHD4, CHD3, CISD1, CMTM8, CNOT3, COX17, COX5A, CRABP1, CRYZ, CTNND2, CTSF, CTTNBP2, CXADR, CYB5A, CYP26B1, DBI, DCAF7, DDAH2, DDHD2, DDIT4, DDX39A, DENR, DHX15, DHX9, DIO3, DMD, DNAJA2, DNAJC3, DPYSL5, DSP, DUT, DYNC1I2, EBNA1BP2, EFNB1, EGR2, EHMT1, EIF1AX, EIF2S1, EIF4B, EIF4E, EIF5B, ELFN1, ERH, ERI3, ETFB, EZR, FAM110D, FAM133B, FAT1, FBLN1, FCF1, FHDC1, FHOD3, FLT1, FOLR1, FXR1, FYRD1, G2E3, GAL3ST1, GAS2L3, GCSH, GJA1, GMNN, GRINA, GSPT1, GUK1, H1-5, HELZ, HES5, HIVEP2, HOXA2, HOXB1, HOXB2, HPRT1, HRAS, HSP90AB1, HSPA4, ID3, IDH2, IDH3G, IFITM1, IFT25, IFT81, IRX3, JAG1, JAK2, JAM3, JUN, KDM2B, KDM7A, KLHDC8A, KLHL4, LAMA1, LDHB, LLPH, LPAR1, LRATD1, LSM4, LY6H, MAFB, MCM7, MEST, MGA, MRPL12, MRPL18, MRPL20, MRPL34, MRPL42, MSX2, MT-ATP6, MT-CO2, MT-CO3, MT-ND1, MT-ND2, MT-ND4L, MT-ND5, MTHFD1, MXD4, MYBBP1A, MYL6, MYO10, NAMPT, NAV2, NBEA, NEBL, NEDD4, NEDD9, NFE2L2, NHP2, NKX2-3, NPM3, NR6A1, NREP, NTRK2, NUAK1, OGT, OPCML, ORC6, OXA1L, P3H2, PAPSS1, PARK7, PCBP1, PDE11A, PDGFA, PDGFRA, PDLIM4, PDXK, PDZD4, PHF21A, PHF5A, PHOX2B, PIK3IP1, PLA2G7, PLAT, PLAUR, PLEKHJ1, PLK4, PMP22, PNO1, POLR2C, POLR2G, POLR2K, PPID, PPP2CA, PPP2R2B, PRDM13, PRODH2, PRSS23, PSMA7, PTN, PTPRS, PTPRZ1, PUF60, PYGB, RANBP1, RAP2B, RBMXL1, RBP1, RHPN2, RMND5B, ROBO2, RPF2, RPGRIP1, RPL10, RPL13A, RPL22L1, RPL34, RPL36A, RPL37, RPL41, RPS21, RPS27L, RPSA, RRAS2, RRM2, RSRC2, RTN3, SALL1, SCD, SCLT1, SDK2, SELENOH, SESN3, SFRP1, SFRP2, SGK1, SIN3B, SIVA1, SKP1, SLBP, SLC2A1, SLC7A7, SMC1A, SMOC1, SNRNP25, SNRPB, SNRPD1, SNRPG, SNU13, SNX30, SOX18, SPARC, SPATA13, SRP19, SRSF2, ST8SIA4, SULF1, SUMO1, TBCB, TBL1XR1, THOC7, TIPIN, TLE1, TLE2, TLE4, TLE5, TMA7, TMEM59, TNFRSF21, TNRC6B, TPM1, TRA2A, TRPC4AP, TSC22D1, TSHZ1, TTC28, TTC3, TUBB2B, TUBGCP2, TWIST1, TXNDC16, TXNIP, TXNL1, TXNL4A, TXNRD1, UBE2E2, UNC5C, UTRN, VEZF1, VLDLR, XBP1, YPEL3, YRDC, ZBTB20, ZMYND8, ZNHIT3, ZNRD2
Column: elife-102819-supp11.xlsx-HB-Gene

Genes (54): ACTA2, AFP, AMN, APOA1, APOB, CDH1, CDH2, CUBN, DLX5, EGR2, EN1, EN2, EPCAM, ETS1, FGF8, FOXA2, FOXC1, FOXC2, FOXD3, GBX1, GBX2, GRHL2, HNF4A, HOXA2, HOXB2, HOXB3, KRT18, KRT8, LGALS2, MYL7, NKX6-1, NOTO, OTX2, PAX2, PAX5, PAX8, PRRX2, PTCH1, SHH, SIX3, SOX1, SOX10, SOX2, SOX3, TBX6, TBXT, TFAP2A, TFAP2B, TGFB1, TNNT2, TTR, TWIST1, VIL1, WNT1
Column: elife-102819-supp13.xlsx-Sheet1-Gene

Paper: PMC11975377 (part 3 of 3)
